Paper: PMC5112859
Gene lists read by software from the paper's tables and supplementary files (Rummagene). Names were converted to human gene symbols, whatever the organism studied; row order is not kept.

Column: pone.0166738.s002.xlsx-Sheet1-S2_Table_Overview_of_SNPs_included_into_the_fat_-_GRS_association_analysis
Caption: was directly genotyped in all 716 individuals and therefore not retrieved from dosage information (**S2 Table**)  Overview of SNPs included into the fat%- GRS association analysis.An overview of the SNPs presented in Lu et al. and the SNPs investigated in the population-based Health2006 and ADDITION-PRO cohort and proxy (r2) when included in the analysis for Health2006. *Fat% increasing allele, EAFs (effect allele frequencies), other allele and effect sizes from the SNPs reported by Lu et al. 2015 for the sex-combined European-ancestry GWAS + ExomeChip analysis [9].(XLSX)  Click here for additional data file
Genes (8): CRTC1, FTO, IGF2BP1, IRS1, MC4R, SEC16B, SPRY2, TMEM18
